Paper: PMC13530289
Gene lists read by software from the paper's tables and supplementary files (Rummagene). Names were converted to human gene symbols, whatever the organism studied; row order is not kept.

Column: ACEL-25-e70690-s002.xlsx-Table_S8-Unnamed_10
Genes (40): ATG7, ATXN2L, BCL2, CEBPA, CEBPG, CHRDL2, CTSF, CYP26B1, EBPL, EYA2, EYA4, FTO, FYN, GCKR, GGT7, HMCN2, IL12RB1, IQCN, KLF13, LMOD1, MAML2, MKRN2, MLLT10, NPAS2, NUDT14, PDE3A, PEPD, PKD1, PLEC, POLD3, PPARG, PRKAR1A, SLC25A37, SLC39A8, SMAD7, SPEG, SYT14, THRB, TSPAN9, ZBTB7B

Column: ACEL-25-e70690-s002.xlsx-Table_S9-Table_S9_Results_of_genome-wide_gene-based_association_study; ACEL-25-e70690-s002.xlsx-Table_S9-Unnamed_1
Genes (87): ACVR2B, AGER, APOBR, ATG7, ATP2A1, ATXN2L, BAG6, BTN2A1, CD19, CEBPG, CHRDL2, CLEC18A, CLIC1, CLN3, DNMT3A, EBF2, EBPL, EIF3C, EMX2, EXOG, EYA2, EYA4, GGT7, GMPPA, GPSM3, HLA-DRA, HMCN2, IL27, IPO9, JAG2, KCNRG, KLF13, KPNA3, LMOD1, LSM2, MAML2, MAST3, MKRN2, MKRN2OS, MLLT10, MPV17L2, MSH5, NCOA6, NKAIN1, NPAS2, NUDT14, NUDT3, PDE3A, PDE4C, PEPD, PITX1, PKD1, POLD3, PPARG, PRRC2A, RAB26, RABEP2, RAF1, RCE1, RERE, RNF5, RPS12, SGF29, SH2B1, SLC25A37, SMAD6, SMAD7, SPEG, SPNS1, SPRYD7, SPTBN2, ST3GAL2, SULT1A1, SULT1A2, THRB, TIMP4, TNXB, TOP6BL, TP53INP2, TRIM13, TSPAN9, TUFM, VARS1, WHR1, WWP2, XYLB, ZBTB7B

Column: ACEL-25-e70690-s002.xlsx-Table_S10-Table_S10_Results_of_FUMA_GWAS_positional_mapping
Genes (146): ACSS2, ACVR2B, ADAM15, AHCY, APOBR, ASIC4, ATG7, ATP2A1, ATXN2L, B4GAT1, BBS1, BCL2, BRMS1, CCDC87, CCS, CD19, CD248, CEBPA, CEBPG, CHRDL2, CLN3, CTSF, CYC1, CYP26B1, DCST1, DCST2, DNAJC1, DPP3, EBPL, EIF2B4, EIF3C, EIF3CL, EPHB1, EXOG, EXOSC4, EYA2, EYA4, FTO, FYN, GCKR, GGT7, GMPPA, GSS, HHAT, HMCN2, HRH1, IFI30, IL12RB1, IL27, IPO9, IQCN, JAG2, JUND, KCNRG, KLF13, KPNA3, KY, LAT, LMOD1, LRIG1, LSM4, MAF1, MAML2, MAST3, MKRN2, MKRN2OS, MLLT10, MPV17L2, MRPL11, NAV1, NCOA6, NCS1, NFATC2IP, NPAS2, NPAS4, NPIPB6, NPIPB7, NPIPB8, NPIPB9, NUDT14, NUPR1, OPLAH, PARP10, PDE3A, PDE4C, PELI3, PEPD, PIGU, PIK3R2, PKD1, PLEC, POLD3, PPARG, PPM1G, PRKAR1A, RAB26, RAB3A, RABEP2, RAF1, RBM14, RBM14-RBM4, RBM4, RBM4B, RIN1, RPS12, SBK1, SERTAD4, SGF29, SH2B1, SHARPIN, SHISA4, SKIDA1, SLC18B1, SLC25A26, SLC25A37, SLC29A2, SLC39A8, SMAD7, SNX17, SPATC1, SPCS2, SPEG, SPNS1, SPRYD7, SPTBN2, SULT1A1, SULT1A2, SYT14, THRB, TIMP4, TMEM151A, TP53INP2, TRAF7, TRIM13, TSC2, TSEN2, TSPAN9, TUFM, VGLL4, VNN2, WDR97, XRRA1, XYLB, ZBTB7B, ZDHHC24, ZNF513

Column: ACEL-25-e70690-s002.xlsx-Table_S10-Unnamed_1
Genes (145): ACSS2, ACVR2B, ADAM15, AHCY, APOBR, ASIC4, ATG7, ATP2A1, ATXN2L, BBS1, BCL2, BRMS1, CCDC87, CCS, CD19, CD248, CEBPA, CEBPG, CHRDL2, CLN3, CTSF, CYC1, CYP26B1, DCST1, DCST2, DNAJC1, DPP3, EBPL, EIF2B4, EIF3C, EIF3CL, EPHB1, EXOG, EXOSC4, EYA2, EYA4, FTO, FYN, GCKR, GGT7, GMPPA, GSS, HHAT, HMCN2, HRH1, IFI30, IL12RB1, IL27, IPO9, IQCN, JAG2, JUND, KCNRG, KLF13, KPNA3, KY, LAT, LMOD1, LRIG1, LSM4, MAF1, MAML2, MAST3, MKRN2, MKRN2OS, MLLT10, MPV17L2, MRPL11, NAV1, NCOA6, NCS1, NFATC2IP, NPAS2, NPAS4, NPIPB6, NPIPB7, NPIPB8, NPIPB9, NUDT14, NUPR1, OPLAH, PARP10, PDE3A, PDE4C, PELI3, PEPD, PIGU, PIK3R2, PKD1, PLEC, POLD3, PPARG, PPM1G, PRKAR1A, RAB26, RAB3A, RABEP2, RAF1, RBM14, RBM14-RBM4, RBM4, RBM4B, RIN1, RPS12, SBK1, SERTAD4, SGF29, SH2B1, SHARPIN, SHISA4, SKIDA1, SLC18B1, SLC25A26, SLC25A37, SLC29A2, SLC39A8, SMAD7, SNX17, SPATC1, SPCS2, SPEG, SPNS1, SPRYD7, SPTBN2, SULT1A1, SULT1A2, SYT14, THRB, TIMP4, TMEM151A, TP53INP2, TRAF7, TRIM13, TSC2, TSEN2, TSPAN9, TUFM, VGLL4, VNN2, WDR97, XRRA1, XYLB, ZBTB7B, ZDHHC24, ZNF513

Column: ACEL-25-e70690-s002.xlsx-Table_S11-Table_S11_Results_of_FUMA_GWAS_eQTL_mapping
Genes (116): ACSS2, ADAM15, ANAPC13, APOBR, ASIC4, ATG7, ATP2A1, ATRAID, ATXN2L, B4GAT1, BBS1, CAND2, CEBPA, CEBPG, CEP63, CHRDL2, CHRFAM7A, CHRNA7, CHST8, CTSF, CYP26B1, DPP3, EBPL, ECI1, EDEM2, EIF3C, EIF3CL, EIF6, ENTPD4, EXOG, EYA1, EYA2, EYA4, FGF9, FTO, GGT7, GMPPA, GPN1, GSS, HMCN2, IFT140, IL12RB1, IQCN, IRS1, ITCH, JAG2, KCNE3, KCNRG, KPNA3, KRTCAP3, KY, LAT, LMOD1, LRFN4, MAP1LC3A, MAST3, MICU2, MKRN2, MKRN2OS, MPV17L2, MRPL11, MYH7B, NCOA3, NCOA6, NFATC2IP, NFS1, NPIPB12, NPIPB6, NPIPB7, NPIPB9, NRBP1, NUDT14, NUPR1, OCLN, PDE3A, PDE4C, PEPD, PGPEP1, PHF11, PKD1, PLEC, POLD3, PPM1G, PROCR, RAB3A, RAD9A, RAF1, RCBTB1, RNPEP, RNPS1, RPS12, SERTAD4, SGF29, SH2B1, SLC18B1, SLC25A26, SLC25A37, SNX17, SPCS2, SPEG, SPRYD7, SULT1A1, SULT1A2, TBC1D8, TCF21, TIMP4, TRIM13, TRPC4AP, TSEN2, TSPAN9, TUFM, VGLL4, VNN2, XYLB, ZBTB7B, ZDHHC24

Column: ACEL-25-e70690-s002.xlsx-Table_S11-Unnamed_1
Genes (114): ACSS2, ADAM15, ANAPC13, APOBR, ASIC4, ATG7, ATP2A1, ATRAID, ATXN2L, BBS1, CAND2, CEBPA, CEBPG, CEP63, CHRDL2, CHRFAM7A, CHRNA7, CHST8, CTSF, CYP26B1, DPP3, EBPL, ECI1, EDEM2, EIF3C, EIF3CL, EIF6, ENTPD4, EXOG, EYA1, EYA2, EYA4, FGF9, FTO, GGT7, GMPPA, GPN1, GSS, HMCN2, IFT140, IL12RB1, IQCN, IRS1, ITCH, JAG2, KCNE3, KCNRG, KPNA3, KRTCAP3, KY, LAT, LMOD1, LRFN4, MAP1LC3A, MAST3, MICU2, MKRN2, MKRN2OS, MPV17L2, MRPL11, MYH7B, NCOA3, NCOA6, NFATC2IP, NFS1, NPIPB6, NPIPB7, NPIPB9, NRBP1, NUDT14, NUPR1, OCLN, PDE3A, PDE4C, PEPD, PGPEP1, PHF11, PKD1, PLEC, POLD3, PPM1G, PROCR, RAB3A, RAD9A, RAF1, RCBTB1, RNPEP, RNPS1, RPS12, SERTAD4, SGF29, SH2B1, SLC18B1, SLC25A26, SLC25A37, SNX17, SPCS2, SPEG, SPRYD7, SULT1A1, SULT1A2, TBC1D8, TCF21, TIMP4, TRIM13, TRPC4AP, TSEN2, TSPAN9, TUFM, VGLL4, VNN2, XYLB, ZBTB7B, ZDHHC24

Column: ACEL-25-e70690-s002.xlsx-Table_S17-Unnamed_1
Genes (58): ACSS2, ACVR2B, AGER, ATP2A1, BAG6, BBS1, BCL2, CD19, CD248, CEBPA, CHRFAM7A, CHRNA7, CTSF, CYP26B1, DNMT3A, ECI1, EMX2, EPHB1, EYA1, EYA2, EYA4, FTO, FYN, GCKR, GGT7, GSS, HLA-DRA, HRH1, IL12RB1, IL27, IPO9, IRS1, JUND, LAT, MSH5, MYH7B, NCOA3, NPIPB8, OCLN, OPLAH, PDE3A, PDE4C, PIK3R2, POLD3, PPARG, PRRC2A, RAF1, RCE1, RNPEP, RPS12, SH2B1, SLC29A2, SLC39A8, SMAD7, SULT1A1, SULT1A2, THRB, TSC2
